Paper: PMC11387181
Source: Rummagene, which extracts columns of genes from supplementary tables. Genes are given as human symbols even where the study used another organism, and not in the table's order.

Column: Table1.DOCX-1-Unnamed_0
Genes (6): HLA-DRB1, HLA-DRB5, HLA-DQA1, HLA-DRB4, HLA-DRB3, HLA-DQB1
